Paper: PMC7449002
Gene lists read by software from the paper's tables and supplementary files (Rummagene). Names were converted to human gene symbols, whatever the organism studied; row order is not kept.

Column: 12920_2020_760_MOESM1_ESM.xlsx-S5_Heterogeneity-Unnamed_2
Caption: We included **1**  Additional file 1: Supplementary Tables
Genes (8): CFH C3 CETP TYR CD46 C2 TNFRSF10A VEGFA

Column: 12920_2020_760_MOESM1_ESM.xlsx-S11_MGI-Unnamed_1; 12920_2020_760_MOESM1_ESM.xlsx-S12_OMIM-Unnamed_2; 12920_2020_760_MOESM1_ESM.xlsx-S14_GWAS_lookup-Unnamed_2; 12920_2020_760_MOESM1_ESM.xlsx-S14_GWAS_lookup-Unnamed_3; 12920_2020_Article_760.nxml--Unnamed_1
Caption: We included **1**  Additional file 1: Supplementary Tables
Genes (12): CR1 TYR TRIM49 CD55 CR1L PLXNA2 NOX4 CD46 CD34 TRIM77 CR2 GRM5

Column: 12920_2020_760_MOESM1_ESM.xlsx-S16_Early_vs_late-Unnamed_6; 12920_2020_760_MOESM1_ESM.xlsx-S18_G_x_AGE_early-Unnamed_5
Caption: We included **1**  Additional file 1: Supplementary Tables
Genes (24): ABCA1 CFH ARHGAP21 MMP9 VEGFA TNFRSF10A CNN2 RAD51B COL4A3 COL8A1 CD46 CFI TRPM3 CIMIP1 C9 C3 ACAD10 APOE SLC16A8 CETP TYR TGFBR1 LIPC B3GLCT

Column: 12920_2020_Article_760.nxml--Locus_name
Caption: or 5729 variants, 10 or 7 genes, respectively. We found several interesting aspects (Table **3**)  Summary of in silico follow-up and gene prioritization score (GPS)Candidate geneCD46CR1LPLXNA2CR1LOC148696CD34CD55CR2MIR29B2MIR29CTYRNOX4GRM5FOLH1BGRM5-AS1TRIM49TRIM77
Genes (7): CD46 TNFRSF10A C3 VEGFA C2 CFH CETP
